Source: Rummagene, which extracts columns of genes from supplementary tables. Genes are given as human symbols even where the study used another organism, and not in the table's order.

Genes (10): B2M, GAPDH, GUSB, HMBS, HPRT1, RPL13A, RPS19, RPS5, SDHA, YWHAZ
Column: 13104_2015_1628_MOESM1_ESM.docx-0-Gene

Paper: PMC4673830
